Paper: PMC12863894
Gene lists read by software from the paper's tables and supplementary files (Rummagene). Names were converted to human gene symbols, whatever the organism studied; row order is not kept.

Column: medi-105-e45715-s001.xlsx-Table_S3-Unnamed_3; medi-105-e45715-s001.xlsx-Table_S4-Unnamed_3
Genes (39): LGMN, LILRA5, PSME1, SLC35G2, ING4, KLK10, DNASE1L2, TNFAIP3, PHGDH, LRP12, LRRTM4, ULK3, MAGEA3, IFNLR1, DNAJB4, CD55, TGM1, CSF3, RARRES2, RNASET2, LEAP2, S100A13, FTMT, PEBP1, MICB, PILRA, BIRC2, DHRS9, ERP44, PSD2, ALDH1A3, APOE, CCDC134, KPNA2, A4GALT, SMAP1, UPP1, PCDHGA10, CCL21

Column: medi-105-e45715-s001.xlsx-Table_S5-Unnamed_3
Genes (39): KPNA2, SMAP1, BIRC2, CCDC134, PHGDH, DNAJB4, ALDH1A3, RNASET2, ULK3, S100A13, MICB, PCDHGA10, LGMN, ING4, IFNGR1, RARRES2, CSF3, TNFAIP3, CD55, DNASE1L2, MAGEA3, DHRS9, CCL21, PILRA, LILRA5, PSD2, A4GALT, PEBP1, UPP1, PSME1, FTMT, LRRTM4, ERP44, LRP12, SLC35G2, APOE, KLK10, LEAP2, TGM1
